Paper: PMC10285878
Source: Rummagene, which extracts columns of genes from supplementary tables. Genes are given as human symbols even where the study used another organism, and not in the table's order.

Column: fgene-14-1103966.pdf-15-Gene
Genes (24): CHRNB2 CHRFAM7A CHRNB3 OPRM1 CHRNA2 IREB2 OPRD1 CHRNA6 CHRNA10 DBH CHRNA3 HTR3B CHRND HINT1 TH CHRNB1 OPRK1 CHRNB4 DRD4 GALR1 ANKK1 DRD2 SLC6A3 CHRNA7

Column: fgene-14-1103966.pdf-16-Gene
Genes (17): GALR1 CHRNB3 CHRNA6 CHRNA7 DBH SLC6A3 DRD2 ANKK1 CHRND DRD4 CHRFAM7A CHRNA3 CHRNB1 CHRNB4 CHRNB2 CHRNA10 CHRNA2

Column: fgene-14-1103966.pdf-17-Gene
Genes (5): HTR3B TH OPRM1 HINT1 IREB2
